Source: Rummagene, which extracts columns of genes from supplementary tables. Genes are given as human symbols even where the study used another organism, and not in the table's order.

Genes (6): C9, C2, C3, C7, C12orf57, C4A
Column: SC-015-D4SC05788K-s001.pdf-7-C

Genes (7): C3, C5, PLAC8, C4A, C12orf57, C7, C6
Column: SC-015-D4SC05788K-s001.pdf-7-D

Genes (6): SUPT20H, C9, C7, C12orf57, C5, PLAC8
Column: SC-015-D4SC05788K-s001.pdf-7-A_1

Genes (5): C6, SUPT20H, C9, C2, C12orf57
Column: SC-015-D4SC05788K-s001.pdf-7-B_1

Genes (6): PLAC8, C3, C12orf57, C5, C7, SUPT20H
Column: SC-015-D4SC05788K-s001.pdf-7-C_1

Genes (5): SUPT20H, C4A, PLAC8, C12orf57, C2
Column: SC-015-D4SC05788K-s001.pdf-7-D_1

Paper: PMC11575540
